Paper: PMC9581084
Source: Rummagene, which extracts columns of genes from supplementary tables. Genes are given as human symbols even where the study used another organism, and not in the table's order.

Column: DataSheet_1.xlsx-Sheet0-Unnamed_2
Caption: in the plasma samples of the NPDR and NPDR+DKD groups ( Figure 2A ; **Supplement S1**)  Click here for additional data file
Genes (397): MYOC, HPD, IGFALS, FSTL1, CSF1R, FBN1, CDH1, MRC1, PEBP1, HRG, LMAN2, CACNA2D1, PCDH15, CNDP1, SERPINA1, ACTC1, SBSN, KRT5, CAMP, C9, B2M, PFN1, DBH, PNP, C1S, JCHAIN, SCGB3A1, LCN2, PTPRG, DSG2, PRDX2, ADA2, CCT6A, MAN1A1, VASP, TAMALIN, DCD, CILP, C5, SERPINA7, ADIPOQ, F5, IGLL5, PKM, DAG1, FRMPD1, RRP1, LAMA2, POSTN, TPM4, SERPINE1, F2, FN1, SAA1, GDI2, VCAM1, LBP, VASN, MASP2, LDHB, SHBG, VWF, NCAM1, ORM1, EEF1A2, NAGLU, C6, PTPRS, SLC38A10, ILK, NUCB1, ITGB1, PODXL, HP, PRSS1, PSMA7, HSPA8, MSN, TF, RCN1, SELENBP1, CFP, CST3, TTR, CORO1A, ANG, LPA, P4HB, C8G, CTSD, PPIP5K1, PGK1, APLP2, A2M, SPARC, HPR, ACTN1, HPSE, YWHAE, APOL1, C1QB, CALR, SOD1, PECAM1, IGFBP3, CCDC126, ROBO4, C4A, THBS4, ENO1, GUCA2A, FBLN1, LYVE1, HSP90B1, SERPINF2, CTBS, CFB, HABP2, ALDOA, C1RL, KRT14, F11, FCGBP, CDH13, GALNT2, PROZ, ANGPTL3, C4B, BCHE, CHL1, RBP4, FGB, CA1, IL1RAP, MCAM, ERCC2, PEBP4, VTN, HNRNPA2B1, CHGB, PCOLCE, CTSG, FNIP2, TNC, C2, SPINK5, ACTB, H4C1, SELL, F7, PARK7, HNRNPA1, APCS, PGLYRP2, PLG, THBS1, SPARCL1, APOA4, FCN2, OLFM1, ORM2, PGD, LDHA, TMEM198, GAPDH, RB1CC1, MYH9, CFHR5, HGFAC, IGFBP4, MBL2, UNC5C, UBA52, LUM, LAMB1, PRG4, SERPINA10, IGFBP6, C8A, SELP, FLT4, ADAMTSL4, APOA2, AGT, HYOU1, PZP, COMP, SAA4, KNG1, FERMT3, YWHAZ, MMP2, PON1, TGOLN2, F12, ENPP2, KLKB1, CPN1, CLEC3B, SERPINC1, GGH, CST6, GSN, SDF4, SELENOP, TIMP2, MST1, CFD, LTBP1, INHBC, SOD3, TGFBI, FGG, SERPIND1, TFRC, CP, APOD, CKM, CAT, LYZ, PROS1, ANTXR2, SRGN, PI16, PPIA, CKB, PEPD, HSPG2, CPN2, COLEC11, PLXDC2, COL18A1, SFTPB, SPP2, BPGM, GP5, PTGDS, MEGF8, CDH5, APOM, CAP1, CFI, ECM1, KRT1, ITIH3, CLU, ZFHX4, EFEMP1, MYL1, C3, A1BG, ANKS3, CD109, APP, VIM, IGFBP2, BASP1, MMP9, C1R, AZGP1, HBA1, SERPINA5, ICAM1, ITIH2, AHSG, APOC4, H2BC14, PPBP, GC, CD14, ALDOB, ITIH1, MPO, ME1, ALB, KRT10, GPNMB, ATRN, CRTAC1, APMAP, MASP1, ABI3BP, LCT, MMRN2, ITIH4, MAN2A1, STC2, C8B, NENF, F13B, PEAR1, MMP8, CETP, FCN3, ITGB3, TKT, ADAMTS13, CFH, PROCR, PLA2G7, HEG1, GNPTG, LTF, PROC, COL14A1, C4BPA, APOE, FCGR3B, COL1A1, PF4, ENDOD1, CAST, FKBP1A, KRT2, LRG1, NID1, ICAM2, CDKL3, SERPINA11, APOC3, PSAP, GP1BA, TNXB, CTSZ, CPB2, APOH, TIMP1, SERPINA4, LAMC1, TAGLN2, APOC2, FETUB, SPP1, C1QA, HSPA5, CA2, PLTP, C7, HBB, BTD, PCSK9, SSC5D, AMBP, C1QC, MYL12A, LTA4H, LCAT, PRDX6, CFHR2, NRP1, IGFBP7, APOC1, CD5L, HBD, OGN, ARHGDIA, APOA1, VCL, MMRN1, NEO1, IL6ST, GPX3, AFM, CFHR1, TUBA1A, CHGA, F13A1, F9, MINPP1, APOB, SERPINA3, GLIPR2, MYH1, SAA2, C4BPB, LCP1, APOF, LRP1, CFHR4, SERPINF1, F10, LGALS3BP, GANAB, FGA, QSOX1, HPX, FUCA1, CDH2, IGF2R, IGF2, SERPING1, GPLD1, SERPINA6, NCAM2, KRT9, CD163, COL6A3
